Paper: PMC7131892 (part 202 of 222)
Gene lists read by software from the paper's tables and supplementary files (Rummagene). Names were converted to human gene symbols, whatever the organism studied; row order is not kept.

Column: NIHMS1554664-supplement-Sup_DataSet_6.xlsx-GO_Astro_AD-Unnamed_61
Genes (96): ANP32B, APBB1IP, ATP10B, ATP6V1A, ATXN10, BIRC2, CD302, CDAN1, CENPF, COX7B2, CRIPT, CRTC2, CSF1R, CSNK1A1, CYB5R3, DEPDC7, DLG1, DUSP22, EGFR, EIF2AK4, EIF2B2, EIF3A, EIF4G2, ELOVL3, EMC7, EP300, EPHB6, EPOR, EPPIN-WFDC6, ERO1B, FCER1G, FERMT3, FGF2, GATA4, GLUD1, GSTO1, GSTP1, GUSB, HIP1R, HJURP, HK2, HMGA2, HNRNPUL1, HOXD10, ID2, IL6, KCNMB3, KLF4, LAMTOR2, LORICRIN, MAD2L2, MAPK3, MSTO1, MT3, MTHFD1L, MX2, MYO1B, NAMPT, NKX2-1, NPEPPS, OLA1, OPRK1, PALD1, PCDH8, PDLIM4, PKN1, PLA2G5, PMF1-BGLAP, PPP2CA, PPP6C, PROK2, PTK2B, PTN, PTPRJ, PUM1, RASGRP1, RBP1, RNF180, RNF8, SAFB2, SHPRH, SHQ1, SLC13A3, SLC24A4, SNF8, SPTA1, SRD5A1, ST6GALNAC6, TAB1, TBX5, TRIM25, TRPV4, UBA5, UBASH3B, UCHL1, WDR59

Column: NIHMS1554664-supplement-Sup_DataSet_6.xlsx-GO_Astro_AD-Unnamed_62
Genes (94): AACS, ABCB1, ACSBG2, ADRA1A, AGTPBP1, AJUBA, ALDOA, AP1M2, APBB2, ARFIP2, ASS1, ATP6V0D1, B4GALT4, BSN, CACNA1A, CAT, CAV2, CCT6A, CD34, CD58, CD80, CDKN1B, CLCN7, CLTC, CNTNAP2, CTSV, CYP19A1, DLX2, DRD2, DUSP7, E2F8, EIF4G1, EPHA10, FKBP1A, FOXM1, GATA4, GFRAL, GLB1, GNAI2, GYPC, HNMT, HSD17B2, IL1B, IL26, ITGA8, ITGB1, ITGB3, KIF14, KIF18A, KIF25, L3MBTL2, LATS1, LRP11, LZTS2, MBIP, MINPP1, MIOX, MMRN1, NCOA1, NDUFA3, NEK2, NEK6, NR5A1, OGDH, PDCD4, PLCZ1, PLPP3, PPARG, PPP1R12B, PPP1R3C, PRR9, PSMC3, QKI, RHOT1, SERPINE1, SH3RF2, SLC1A7, SLC37A1, SLC37A2, SMC4, SMPD4, STMN1, SUGP1, SURF1, TBC1D15, TELO2, TFAP4, THEM4, TLK2, TP53, UCHL1, USP18, WNT5A, ZYX

Column: NIHMS1554664-supplement-Sup_DataSet_6.xlsx-GO_Astro_AD-Unnamed_63
Genes (93): ADAMTS13, AGR2, ANP32E, APOL1, ARHGAP9, B3GALT2, BAX, BRDT, CALM3, CD226, CD40, CD46, CD80, CDKN2A, CDKN3, CNTRL, CTSV, CYCS, CYP2E1, DLC1, DLG4, DPM2, DUSP2, DUSP4, EGF, EPHA4, EPHX2, FGF19, FGFR1, FPR2, GAPDH, GNB1, HABP4, HHEX, HSD17B14, HSPB1, HSPH1, HTRA2, IFITM2, IFNG, IL10, IL17REL, ITGB1, JPH2, KCNA2, LANCL2, LELP1, LHPP, LIAS, LSM5, MAP1A, MAT1A, NEK2, NSL1, P2RX7, PCDH10, PCNA, PCOLCE, PGR, PLA2R1, PMAIP1, POU4F3, PRKAA1, PRKAG2, PTGES2, RAN, RASAL1, RB1, ROR1, RRAGA, SELENOI, SERPINH1, SLC25A32, SNX9, SOX17, SPG11, SRRT, STAT1, SYK, TBP, TLR1, TMBIM6, TRPM2, TUBD1, VAPB, VPREB3, VPS11, VPS13C, WNT5A, XRCC3, ZBP1, ZFHX2, ZNF639

Column: NIHMS1554664-supplement-Sup_DataSet_6.xlsx-GO_Astro_AD-Unnamed_64
Genes (93): ACAD8, ACHE, ACTR3, ADAM17, ADCYAP1, AKAP6, AP3B1, APOBEC2, BCL2L2, BST2, C2CD5, CACNG8, CAMK2N1, CCT5, CENPC, CENPF, CHPT1, CHRNA7, CHST3, CLOCK, CLSTN3, COX18, CPEB3, CXCR4, DERL1, DNM1L, DRC9, ECM2, EDN1, EPHB4, ESR1, FGF5, FOLR2, FPR1, GADD45A, GBA1, GGT7, HDAC1, IGFBP2, IL1RAP, IRAG2, IRF7, ITGA5, ITGB1BP1, KIF25, KLHL1, LIF, LIMK1, LLGL1, LPAR6, MAPK14, MTA2, MTSS2, MYO1A, NDUFS2, NIBAN2, NMRK1, NSMCE2, NT5C3A, OPRK1, PARP9, PCID2, PPM1A, PPP3CC, PSMC3, QDPR, RAB3GAP1, REM1, RET, RGS13, RNF38, SERPINF1, SGPP2, SHOC2, SLC45A1, SLC8B1, SOD1, SPRR2E, SPTLC2, STAC2, STK4, SYNE1, THRA, THY1, TMOD1, TOLLIP, TRPV4, UQCRH, VPS18, VPS28, VPS4B, WBP2, WDR81

Column: NIHMS1554664-supplement-Sup_DataSet_6.xlsx-GO_Astro_AD-Unnamed_65
Genes (91): ACBD5, ADNP, AMD1, AMIGO2, ANP32D, APP, ARFIP2, BAG2, BBS4, BECN1, BMAL1, CANT1, CEACAM1, CEBPE, CIDEA, CLGN, DAB2IP, DDX18, DIXDC1, DST, DTX3L, EIF2B2, EML2, ENG, EPB42, EPHA7, EVPLL, FEM1A, FKBP1A, G3BP1, GATA6, GNAS, GPR35, HIRIP3, HMGCL, HSPA2, IFIT1, IFIT2, IFNAR2-IL10RB, IGF2R, ITPK1, KANK1, KCTD6, MAP4K2, METTL21C, MORC1, MORC3, MSH6, MTMR4, MTPAP, NAB2, NAE1, NDUFA11, NOS1, PEA15, PNPO, PPARD, PPM1L, PPT1, PREB, QDPR, QSOX1, RAB14, RAP2A, RBBP8, REST, RIMS1, RNF149, RPA2, RPAP2, SAE1, SIN3B, SLAMF1, SLC30A4, SLC44A3, SLC6A5, SNX14, SNX6, SYK, TAOK3, TEX14, THY1, TMCO1, TOMM40, TRIM5, TRPM4, UBASH3B, UQCRB, USP6, WWP1, YWHAZ

Column: NIHMS1554664-supplement-Sup_DataSet_6.xlsx-GO_Astro_AD-Unnamed_66
Genes (90): ACLY, ACMSD, ACSL3, ANGPT4, ANXA11, APOBEC3A, APOE, ARHGEF2, ARL6IP1, ATP5F1C, BTBD2, CAB39L, CASC3, CCL7, CCN2, CDC20, CDCA5, CDH24, CDK7, CHMP4C, CHRNA3, CLU, COX6A2, COX8A, CTNNBL1, CYSTM1, DEFB114, DGKQ, DLGAP5, DMP1, DNMT3B, ECM1, EIF2AK4, EPO, EPS8, FGF2, GALK1, GATA3, GIT1, GPR65, GPR88, GSTP1, HAX1, HMGA2, HNRNPC, HSPA6, IFITM1, INPP5K, JPH3, LAPTM4B, LMNA, MAP3K2, MAPK14, MSX2, NLRP12, NNT, NPC1, NTRK1, NTSR1, PARK7, PMM2, PPP1R9B, PRKCD, PRKCI, PTK2, RINT1, RPTN, RTN4IP1, SERPINC1, SLC8B1, SLC9A1, SMAD4, SPPL2A, SQSTM1, SRF, SRSF12, STAG1, STAT3, STX17, TESC, TPM4, TRPM8, TUBGCP3, UBA2, UCHL1, USP3, USP50, VAPB, VPS36, WDR48

Column: NIHMS1554664-supplement-Sup_DataSet_6.xlsx-GO_Astro_AD-Unnamed_67
Genes (92): ADGRE5, ADIPOQ, AGXT2, APOA1, APOBEC3F, APOC1, ARRB2, ASB16, ASS1, AZIN2, BMAL1, CCL8, CDH2, CDK1, CELA1, CELSR2, CENPU, CHPF, CLOCK, CXCR4, DCLRE1B, DDAH1, DHX40, DNPH1, DUSP3, EFNA4, ELAPOR1, ENO3, ESYT1, GINS4, GLYR1, GNAI1, HAO1, HEATR3, HGSNAT, IFNA10, IL17A, INO80, IQGAP1, ITGAM, KAT5, KCMF1, KCNN2, KDM3A, KIF21B, LCE1F, LHX9, MAVS, MCOLN1, MDM2, MOAP1, MYO1G, NCK1, NCOA1, NDUFV2, NEK2, NUP153, P2RX7, PAK5, PDPK1, PFN1, PIK3R1, PSEN1, PSTPIP2, PTPRB, RAB3D, RGCC, SBDS, SCCPDH, SCN5A, SEPTIN7, SGMS2, SH3BP5, SIGLEC10, SIRT4, SLC19A1, SLC27A1, SLC2A2, SMC6, SNAP25, SNCA, SPINK5, SPRY1, SSTR4, TBX15, TEX14, TNFSF11, TRPC1, UBASH3B, UTRN, XDH, ZBTB49

Column: NIHMS1554664-supplement-Sup_DataSet_6.xlsx-GO_Astro_AD-Unnamed_68
Genes (90): ADAM15, AGO1, ALOX5AP, BIRC5, BST1, CACNA1A, CACNA1B, CACNA1S, CALM3, CALML5, CAMK2N1, CARNMT1, CBX8, CCN6, CDHR3, CFL1, CHAF1B, CHD5, CIT, COX5A, CREB1, DAB2IP, DBH, DCTD, DLG4, DNM1L, DNMT3A, DUSP10, DUSP7, DUT, EGFR, EGR2, EIF2S1, ELOVL7, EPO, FBXO31, FITM1, FOXA3, GATA6, HMGA2, IGSF9B, IL17F, ISG15, JAK1, KCND2, KCNH1, KIF17, KXD1, LAMTOR2, LEFTY2, LGR6, LUC7L3, MACF1, MAU2, MED4, MTRR, NCF1, NECTIN4, NOS1, P2RX7, PDGFRB, PIK3R1, PLA2G1B, PLCB4, PLEKHH2, PRDM12, PRKAR1A, PRKCD, PSMD1, PTK2B, PTPN12, RCC2, RFT1, RNASEH2B, SKAP1, SLC22A1, SLPI, SPART, SPRR2A, STK24, SUV39H2, SWAP70, TF, THY1, UBE2B, VCP, VTN, YWHAB, YWHAE, ZBTB20

Column: NIHMS1554664-supplement-Sup_DataSet_6.xlsx-GO_Astro_AD-Unnamed_69
Genes (91): ACAA2, ADRM1, AHSG, ANO1, AP2A2, ATP8B3, C1QTNF3, CARD9, CBX4, CCDC181, CCR5, CDCA5, CDKN2C, CDX2, CEACAM8, CHMP2A, COG6, COPS5, CRYAA, CYC1, DDX18, DRD1, EFTUD2, EGFR, EIF2AK4, ERBIN, ESR1, F2RL1, FPR1, FXYD5, GNAI2, GPLD1, GPR17, GTF2F1, HELLS, HPD, HSD17B4, HSPG2, HUS1, KCNK2, LAMTOR3, LCE3C, LEPR, LMF1, LRRTM1, LTBP4, MLH3, MYH3, MZF1, NCAPD3, NDUFS2, NUBP1, PF4V1, PKN1, PLK3, PPARGC1A, PRKCA, PTPN1, PTPN11, PTPN22, QRSL1, RAB13, RGCC, RGS2, ROCK2, RPLP0, RSAD2, RTN1, SDK1, SLC25A22, SLC26A5, SLC35B3, SMARCA5, SMC6, SNCA, SPP1, SPTBN2, SPTSSA, STYXL1, SYTL2, TERT, TMC2, TMEM106B, TMEM144, TP53, TPGS1, TRPM2, TUBGCP6, UTRN, VTN, YAP1

Column: NIHMS1554664-supplement-Sup_DataSet_6.xlsx-GO_Astro_AD-Unnamed_70
Genes (91): ABCC4, ACY3, ALDH4A1, AP1G1, APP, ATP5PD, BPNT2, BRD4, CAMK2N2, CD36, CDC50A, CDHR1, CENPU, CGAS, CHRM5, CLDN5, CNOT6L, CXADR, DNAJB1, DNMT3B, DUSP1, ERBB2, ESR2, FABP5, FGF23, FOLR1, FXYD3, FZD6, GLRA1, GMFG, GPER1, GPR32, HACD1, HBEGF, HIGD1A, HMGCS2, HSPA8, IFNA1, IL2, ILKAP, IMPACT, JPH2, JPH4, KANSL1, KAT6B, KCNJ10, KCTD13, LATS1, LDLR, LHFPL2, LRP4, LRRK2, MAPK3, MAPK8IP1, MFHAS1, MFN2, MOS, MTMR12, MYO1B, NEK2, NEUROD4, NUP210L, OPRK1, PADI4, POSTN, PPID, PRKD1, PROK1, PTPMT1, PUM1, RAB11FIP3, RAP2A, RBL2, RHEB, SLC27A2, SLC9A1, SMARCB1, SOD3, SPRR2F, ST3GAL3, SUPT6H, SYMPK, SYVN1, TERF1, TMEM179B, TPCN2, TRAF5, TSNAX, TTPA, TUSC2, USP30

Column: NIHMS1554664-supplement-Sup_DataSet_6.xlsx-GO_Astro_AD-Unnamed_71
Genes (91): ABCA2, ADAMTS5, AGO4, ALDH4A1, AMPD3, ANAPC2, AP4B1, APOA5, AQP7, ASTN2, ATP5MC2, AXIN1, BPTF, BST1, CACNG2, CARM1, CASQ1, CD36, CD93, CHMP1A, CNOT7, COX7A1, CUL4A, CYP2J2, DACT1, DHX15, DNAJB4, DNMT3A, DUSP7, EFNA3, ENAH, ESAM, EXOC8, G6PC3, GATAD1, GDPD1, GNAI1, GNRH1, GOLPH3, GPM6A, HACL1, HDAC2, HHEX, ICAM1, ID1, ITGB5, ITGBL1, KCNH4, KIF14, LPXN, LRP1, MAP3K11, MAP3K7, MOAP1, MPV17, MSX2, NDUFB1, NECTIN2, NUP43, OMD, PATZ1, PCLO, PCYOX1L, PDCD4, PDHX, PKN1, PPARG, PRG2, PSME3, PTPN5, PTPRE, RAPGEF4, SCN10A, SCN1A, SDCBP, SELENON, SGPL1, SLC17A8, SLC22A17, SOD1, SQLE, SSH1, STAT3, STK11, TESC, TGFB1I1, TMF1, TRIM35, TTBK2, WNT5A, WRN

Column: NIHMS1554664-supplement-Sup_DataSet_6.xlsx-GO_Astro_AD-Unnamed_72
Genes (90): ABL2, AKR7A3, AKT1, AQP3, ARRB2, ASTN2, ATP6V0B, BAG5, CASP3, CBL, CBS, CCT3, CD101, CD55, CDO1, CENPL, CHD1, CHMP2A, CLCN1, CLOCK, COQ5, CSDC2, CSK, CTTN, DAGLA, DNAH7, DNMT3A, EPHA1, EPHA7, ESR1, FKBP1B, FOXP1, FZD3, GPER1, IL5, IL6, ILK, IRF9, ITGAE, ITGB1, ITPR1, KIF1C, KIRREL3, LETM1, LPXN, MASTL, MDK, MIS18A, MMD, MUL1, NDRG2, NF2, NRG1, OTULIN, PHACTR4, PIGK, PIK3AP1, PIN1, PLCZ1, PML, PRKAA1, PTPRA, RAB11FIP4, RAB11FIP5, RAP1B, RPLP0, SAA1, SERPING1, SHARPIN, SLC47A2, SLC9A1, SMPD1, SNCA, SOX4, SPN, SRD5A1, STX6, SULT2A1, TBC1D14, TNS2, TOP2A, TPO, TRPM7, TTN, UNC5CL, UQCR10, VPS39, WDTC1, XBP1, ZPR1

Column: NIHMS1554664-supplement-Sup_DataSet_6.xlsx-GO_Astro_AD-Unnamed_73
Genes (89): ACER1, AKTIP, ANO3, ANXA1, ATP5ME, BCL11A, BPHL, CACNA1B, CACNA1H, CACNA2D4, CAPN3, CAPRIN1, CAPZA2, CARM1, CD81, CEMIP, CHAF1B, CMA1, CORO1C, CRHBP, CSPG4, CTTN, CTTNBP2NL, DHRS3, EIF4G1, ENDOD1, ENOSF1, ENPP3, EP300, EXOC4, FGF18, FTCD, FYCO1, GCC2, GPR17, HMGA2, HSP90B1, ICAM1, IFNA7, IL10, ING2, IQGAP1, ISYNA1, KAT5, KIF1A, LACRT, LAMTOR3, LAT, LHFPL2, LYPD1, MMP14, MPZL2, MTF2, MTMR2, MTSS2, MVK, MYO1E, MYRF, NBN, NCAN, NDUFA12, NEK6, NFE2L2, NUP98, OSBPL8, OTUB1, PHF21A, PPM1H, PPP1R3D, PRMT8, PTPRB, RAP2A, SELENOK, SLC26A3, SLC36A4, SOHLH2, SPRED1, STK11, STXBP4, TEX14, TMCO1, TP53, TRIM28, TTN, UBA7, UBE2J1, VPS4A, WFIKKN1, XRCC6

Column: NIHMS1554664-supplement-Sup_DataSet_6.xlsx-GO_Astro_AD-Unnamed_74
Genes (87): ACSBG2, ADAMTS13, ANP32E, APAF1, ARID5B, ARL8B, ASRGL1, CACNA1C, CARM1, CCT5, CD34, CDH22, CHRNA7, COG3, CORO1C, DEGS2, EMP2, ENSA, EPB41L5, EPS15, ESR1, FAF1, FERMT3, GAPDH, GLRA1, GLS2, GNAO1, GRPEL2, GTF2H1, HAAO, HTR1B, IFNA14, IL1B, IL6, INVS, ITGB1, JAK2, JPH4, KHDRBS1, KIF18A, LARS1, LETM1, LRTM2, MANBA, MAP1S, MAP2K1, MED25, MGARP, MOGAT3, NCAPH, NDUFA6, NR1I3, ORM2, PADI4, PAN2, PDCD10, PNPLA8, PRKCB, PRMT5, PTPN6, RAB3GAP2, RABGEF1, RAN, RGS10, RILP, RIPK2, RNF34, SAMD8, SCN8A, SERPINA1, SLC25A18, SMO, SMOC2, SMPD1, SNAP23, SOX9, SPR, SUPV3L1, TEX261, THOC6, TLR2, TNNI1, TPTE2, TRPC1, UBR4, WDR45B, YWHAG

Column: NIHMS1554664-supplement-Sup_DataSet_6.xlsx-GO_Astro_AD-Unnamed_75
Genes (89): ABL1, ACVR2A, ADRA1A, AGO1, AKT1, AKT2, ALDOA, BCL2L11, CAPN3, CATSPER3, CCDC136, CCN6, CCR7, CD83, CFD, COMT, COX11, COXFA4L2, CXCL10, DNAL1, ELOVL6, ENPP2, ERLIN1, FBXO4, FIGNL1, GHRL, GNAS, HAAO, HHEX, HOOK3, HSPA4, HSPA8, HTR2B, IFNA13, ITGA1, ITGA4, ITGB1, JAML, KAT6B, KCNMB2, LNPK, M1AP, MAGOHB, MAPK7, MND1, MUC20, MYBPC3, MYH8, NAAA, NBN, NDUFAF2, NHLH2, NKX2-2, NOX4, NRG1, ORM1, PARK7, PARP1, PDS5A, PHACTR1, PIK3R1, PIP, PLAA, PSMD1, PUM1, RAB4B, RAC1, RBP4, RC3H1, RMDN3, SDK1, SIRT1, SIX4, SLC25A10, SLC35D2, SNCA, THY1, TIPRL, TMEM67, TNS2, TPI1, TRIM25, TRIM5, TTBK2, TUBGCP2, UBE2L3, VPS4A, WNT5A, ZNF354A

Column: NIHMS1554664-supplement-Sup_DataSet_6.xlsx-GO_Astro_AD-Unnamed_76
Genes (88): AMDHD1, ANAPC2, ANK2, APOA2, APOBEC1, AQP2, ARHGAP32, BCL2L10, BOD1, CBX3, CCT2, CD68, CDCA8, CKAP4, CLEC4C, CLIP1, CNOT9, CSNK1G2, CUBN, CXCL11, CYP26A1, DDAH1, DRD2, DTL, DUSP18, DUSP26, ENO2, FGF7, FZR1, GATAD1, GGT7, GMPR, HABP4, HIF1A, HMOX1, HSP90AB1, IFNA17, IL1A, ITGA5, JAK2, KIF18A, LIAT1, LIMS1, LRAT, MCOLN2, MFN1, MMP14, MMP24, MYH10, NCF2, NDUFA13, NME2, ORMDL3, PCDH15, PCSK9, PHIP, PPM1K, PSMB4, PTP4A1, PTPN14, RHBDD1, RTN4, SEMA5A, SEMA7A, SEPTIN7, SLC11A2, SLC18A3, SLC52A1, SMPD4, SNX27, SNX5, SORBS1, SPTBN4, TAL1, TLR2, TLR9, TMEM214, TNFRSF10A, TRAF2, TRIP6, TRPV4, UBE2N, UCHL1, UQCRQ, VEGFC, VNN1, VPS26A, ZNF366

Column: NIHMS1554664-supplement-Sup_DataSet_6.xlsx-GO_Astro_AD-Unnamed_77
Genes (89): ABL1, ABR, ACSS2, ADAD2, ADGRB3, ADORA2A, ADRB2, AGPAT3, AICDA, BOK, CAT, CD2AP, CD300A, CDC5L, CDH8, CDK1, CERS6, CHD7, COX6C, COX8C, CYP1B1, CYRIB, EGFR, ERN1, EYA4, GADD45A, GCG, GNAO1, GOLPH3L, GPR6, GRIA1, HADHB, HBEGF, HNRNPA2B1, HSP90B1, IFNA4, IGFBP2, IL11, IMPA1, INTS7, IQGAP1, ITFG2, ITGB3, JPH3, KCNK16, KIF3A, KIT, LMBRD1, MARCHF6, MC1R, MINPP1, MIS18A, NAIF1, NEDD9, NOP53, NOS1, NOS3, NRIP1, OPTN, PCDH15, PHB1, PIH1D1, PNP, PRKCA, PTPN22, PVALB, RABEPK, RAC1, RBBP4, SHROOM1, SKP2, SLC25A29, SLC44A2, SPART, SRF, TAF1L, TCP1, THBS1, TMBIM6, TNFRSF19, UHMK1, UHRF2, USP44, VCAM1, VNN1, VPS4A, WIPF3, YY1, ZNF304

Column: NIHMS1554664-supplement-Sup_DataSet_6.xlsx-GO_Astro_AD-Unnamed_78
Genes (87): ABL1, ALDH7A1, ALOX15, APCS, ARL8B, ARRB2, BCL2L1, CD226, CD300A, CDK2, CDK6, CDK9, CENPK, CFL2, COX11, COXFA4, CR1, CTDSPL2, CXCL13, CYP2C9, DNAJA4, DUSP22, ETAA1, FAF1, GADD45G, GAK, GCNT3, GNAS, GPLD1, GSTO1, H3-3A, HPCA, HSPH1, HTR2B, IFIH1, ITGA2, JAK2, KCNH1, KCTD17, KIF13A, KIF25, KLHL1, KLHL10, KPNB1, LAMTOR2, LIF, LRIT1, LSM14A, MAP1B, MFHAS1, NCAPD3, NFATC4, NLRX1, NR6A1, OPRM1, P2RY6, PADI1, PADI4, PER2, PHACTR2, PIK3CG, PPIB, PPT1, PRDX1, PTPN11, RANBP1, RGS14, RNF185, RSL1D1, SETDB2, SIGLEC9, SIRT1, SLC22A5, SLC24A2, SLC50A1, SLC9A1, SPTLC3, SRPK2, SRSF9, STYX, TCP11, THBS4, TIAM1, TTN, UBE2N, VNN2, ZIC1

Column: NIHMS1554664-supplement-Sup_DataSet_6.xlsx-GO_Astro_AD-Unnamed_79
Genes (84): ACLY, ACOT13, ALPI, AQP1, ATP8B3, B3GALT1, BCL10, BCL2, BECN1, CD109, CDH12, CDK2, CDYL, CKS2, CNOT9, CYB5A, CYP2C8, DNAJB12, DRD2, EDIL3, EPS8, FGF1, FGF18, GALK1, GFRAL, GNA11, GPT2, HAP1, HBP1, HIF1A, HTRA2, ICAM1, IL12B, INPPL1, ITGAV, JAK2, KCNK6, KHDRBS2, KNL1, MAD2L2, MAP3K10, MAP3K7, MAPK1, MCU, MEA1, MYBL2, MYO10, MZB1, NACC2, NES, NLRP3, NOD1, NRG1, PAK1, PARD3, PBK, PCSK5, PER1, PID1, PITX2, PLEKHO2, PPM1B, PPP2R5D, PRDM9, PRDX6, PSRC1, PURA, PYDC1, RECQL4, RNF112, RPS6, SCG5, SDHD, SERP1, TBC1D4, TGFB1I1, TJAP1, TP53, TPT1, TRAK1, TRIM24, VAMP1, VNN1, WASF1

Column: NIHMS1554664-supplement-Sup_DataSet_6.xlsx-GO_Astro_AD-Unnamed_80
Genes (84): ABL1, ACSL3, ACTR2, AKAP6, AP3M1, APP, ARRB2, ASPG, BARD1, BBS2, BCAN, BCL2A1, BRAF, BST2, CACNA1D, CACNB2, CASP2, CBARP, CCN2, CDC50A, CDCA8, CENPN, CHAF1A, CNOT7, CNP, COXFA4L3, DDIT3, DPYSL3, DRD3, DUSP22, EIF2S1, ESM1, FGD2, FKBP1A, FOXO1, GLUL, GPER1, GPS2, HMGA2, HNF4A, ICOS, IL33R, ING1, KIF18A, KLHDC3, MTA2, MYO18B, NME2, NODAL, NRG1, NUDT12, OSM, PCDH1, PLK2, POLR2A, PPA2, PRKAG2, PTEN, PTGR2, PTK7, QKI, RAB11FIP3, RGS14, RGS2, RHOBTB3, SCARB2, SELENOK, SLC23A1, SLC8A3, SMO, SNAI1, SORL1, SOX10, SPRY2, SULT1E1, TAGLN2, TIPE2, TM7SF2, UGT8, UQCC3, WDR24, WNT7B, XCL1, YWHAG

Column: NIHMS1554664-supplement-Sup_DataSet_6.xlsx-GO_Astro_AD-Unnamed_81
Genes (81): ABCB9, ADORA1, AHSP, APPL1, ARFGEF2, ATP13A2, BDKRB1, BHMT2, CACNA2D3, CAMK1, CBLC, CD19, CDS1, CHAF1A, CHD1, CIB2, CLVS2, CNOT12, CYP1A1, DAB2IP, DDX17, DMTN, EDNRA, EFNA1, EIF2AK4, EREG, FBXL2, FOXO3, GALNT2, GHRL, HCN2, HOMER1, HOOK1, HRAS, HSPA9, IK, IL1B, ITGB7, KIF11, KNG1, LDLR, LILRB2, LNPEP, LRRK2, MCM7, MEN1, MGAM, MICOS13, MYH7, MYO1A, NAT10, NDUFS3, NFATC2, NFKB1, NNT, NOS1, NPTN, NUP62, PCBD1, PDGFRB, PIWIL1, POU4F2, PPP3CA, PRKN, RGS4, RHOT2, RHOU, RPTOR, SAP18, SCAMP2, SLC26A5, SOCS6, SPHK1, SYK, TAF6, TGFBR1, TLR3, TSPO, UBE2F, USP3, XRCC3

Column: NIHMS1554664-supplement-Sup_DataSet_6.xlsx-GO_Astro_AD-Unnamed_82
Genes (79): ADGRE3, AFDN, AMFR, ANKFY1, ATM, ATR, BECN1, C5, CACNA1I, CALR, CD40, CD58, CD86, CFHR5, CLSTN2, CNDP2, CREB3L1, CTSG, CYP1A2, DAB2, DUSP6, EZH2, FCER1G, FURIN, G6PC2, GJA1, GNAI2, GPT, H3-4, HAX1, HECW2, HRG, HSPD1, INPP4B, IQGAP1, ITGA1, JAM3, KCNH4, KDM4B, KIF13A, MAP1A, MICAL1, NGLY1, NUDCD2, PARD3, PCCB, PDGFRB, PIWIL1, PKD1L1, PKD2, PLA2G1B, PMAIP1, PPM1B, PTEN, PTPN22, RANBP1, RAP1GDS1, RNF20, SERINC5, SF3B6, SFN, SGPL1, SH3RF2, SOCS5, SOD1, SOX9, ST8SIA3, STING1, STK11, TBCC, TCFL5, TGFB2, TRIM23, TSPO, UQCRFS1, VPS13C, VPS37B, ZC3H12A, ZIC1

Column: NIHMS1554664-supplement-Sup_DataSet_6.xlsx-GO_Astro_AD-Unnamed_83
Genes (79): ACADL, ALLC, ATP13A2, BNIP3, CADM3, CD2, CD226, CENPX, CHEK1, CHST4, CLN3, COMT, COX7B2, CYB5R1, DGKQ, ERN2, ESCO1, F2, FAF1, FBH1, FBN1, GBA1, GFAP, GMEB2, GRM1, GSTT2B, HIF1A, HSPA6, IDH1, ITGA6, JPH2, KCNK10, KIF14, KIF25, KYAT1, LGALS3, LIPC, MAPK1, MCL1, MGST3, MKKS, MTMR6, NGDN, NPRL2, NR4A2, NTSR1, PAWR, PFKFB4, PML, POR, PPARGC1B, PPP1R7, PPP1R9A, PRKAR1A, PRKAR2A, PRKCD, QARS1, RBFOX2, RETREG1, RGS3, RHEB, RPTOR, RRM1, S100A1, SC5D, SERPINI2, SLC60A2, SMCR8, SNX6, SPTBN4, TIA1, TPM4, TRPM2, TUBGCP4, UBA52, URB2, USP16, WDR35, XRCC3

Column: NIHMS1554664-supplement-Sup_DataSet_6.xlsx-GO_Astro_AD-Unnamed_84
Genes (80): AKT1, ALOXE3, APOA5, ATAD2, AVP, BDKRB1, BOK, CALR, CHD3, CHRNA9, CLU, CTC1, DCTN3, DDAH1, DEFB114, DHRS2, DNAJC6, DSP, E2F1, EML2, EP300, EPB41L5, ERCC6, ETFDH, FAM20A, FAT3, FCRL3, FLOT2, GNB4, GNG3, GRB7, GSTM1, HAT1, HEY2, IGF2, IL18, ING2, IQGAP1, ITIH3, JAK1, KIF2C, LANCL1, LCK, LGALS1, LGI4, LRPPRC, LRRK2, LTO1, MIS18BP1, NODAL, NPY5R, NRP2, NTRK3, ORAI2, PAH, PCNT, PDGFC, PI4KB, PPA2, PPARG, PRKAG2, PRKN, PROCA1, RAB29, SCD5, SH3BP4, SLC2A14, SRSF4, SSH2, TAOK3, TBC1D20, TF, THY1, TIRAP, TP53I3, TUBGCP3, VPS53, WNT5A, XIRP1, ZFYVE27

Column: NIHMS1554664-supplement-Sup_DataSet_6.xlsx-GO_Astro_AD-Unnamed_85
Genes (81): ALB, ALDH1A2, ALOX12B, ANTXR1, APOA4, ATP6V1A, BCL2L1, CALR, CARNS1, CASQ1, CD1D, CDK1, CLIP1, CLTC, CRIPTO, CYCS, DNAJB2, DNAJB8, DUSP8, DYNLRB1, EPB41L5, FN1, GPD2, GRIN2C, GSTM5, HAX1, HMGCLL1, HNF4A, HSPA2, IL22RA2, ITGB1BP1, ITGB6, JAK1, JAK2, JPH3, KIF11, KIF13A, KNCN, MAP2K6, MDFIC, MISO1, MLC1, MMP9, MR1, NDUFC2-KCTD14, NPC1, NPNT, NTAQ1, NUF2, OXT, PIK3R4, PLPP2, PROK2, PRPF3, PTK2B, RCAN3, RET, RNF31, SAFB, SAMD8, SESN2, SGK1, SLC35A4, SLC8A1, SMARCC1, SNAP25, SOX10, SQSTM1, TAOK2, TDG, TGFBR1, TIMM22, TOM1L1, TSLP, TWF1, UBE2L3, UCHL1, WASF3, WDR81, WTIP, ZNF516

Column: NIHMS1554664-supplement-Sup_DataSet_6.xlsx-GO_Astro_AD-Unnamed_86
Genes (79): ACP4, AK1, ANKRD6, APP, ARL3, ATP5IF1, BBS12, BCL2, CAMK2N1, CCDC136, CD96, CENPS, CHKA, CLN8, COL4A3, CRNN, CTSG, CTSZ, DAD1, DCHS1, DDX17, DNMT3L, DSC1, EGFR, EPHX2, EVA1A, FOXH1, GHRL, GLRX, GPER1, GSTM3, HMGA2, HORMAD1, HTR2A, ICE1, IFITM3, IGF2R, IL10, ITGA4, KCNJ1, KCNK6, KLC1, KLF5, MAEL, MFSD2A, MYO7B, NDUFA13, NPM1, NPM2, NTAN1, NTSR1, PHYKPL, PPBP, PPP1R8, PRDX6, PRKAG3, PRKD1, PRM1, PTGES2, PTPN2, RDX, RPS27A, SCP2, SLC35B2, SOCS3, SORBS1, SPP1, TGFB3, THOC6, TPCN2, TRPC4, TSSK4, TUBGCP6, UBASH3B, UNC119, USP7, VCP, YES1, ZC3H12A

Column: NIHMS1554664-supplement-Sup_DataSet_6.xlsx-GO_Astro_AD-Unnamed_87
Genes (81): ANKRD53, APP, ASAP1, ASB14, AZIN2, BATF, BLOC1S2, BOK, CD36, CDH16, CDK5R2, CEP104, CHAF1B, CHEK2, CHP2, CHST5, CORO1A, CTF1, CXCL13, DHRS7C, DYRK3, EPO, EPX, FBXW7, FHL2, FRMD5, GATA3, GBA1, GFAP, GP1BA, GPR68, GRIK3, H3-3B, HERC2, HEYL, HSP90B1, IL12RB1, INPP5D, KIF21A, KIF23, KRAS, LIF, LOXL3, MAP3K7, MAPK7, MVK, NDUFA7, NECTIN4, NFAT5, NIT1, NPM1, NTAN1, PDGFB, PF4, PIF1, PKLR, PPP1R8, PRKD1, PTGES, PTPN11, PTPRF, RAB12, RAD9B, RUVBL1, SET, SHMT1, SLC37A3, SLCO4A1, SNCA, SNW1, SORL1, SPR, SPRED1, STX1B, TMC1, TMEM59, TOP3A, TRIB3, TRIM32, TUBGCP3, UQCRH

Column: NIHMS1554664-supplement-Sup_DataSet_6.xlsx-GO_Astro_AD-Unnamed_88
Genes (79): ADIPOQ, ADRA2A, AIRE, ARHGEF7, ARL3, BCL11A, CAT, CDA, CENPC, CHST12, CISD2, CKAP4, CLEC3B, CPSF3, CTCF, CYP27B1, DEFB114, DRD1, DUSP10, EDAR, ELAPOR1, ELL3, EXOC4, FBXO4, GIP, GOLPH3L, GPX2, H2AX, HAX1, HK1, HMGCL, HSD17B12, HSPD1, IGFBP2, KATNB1, KCNK6, LAMB2, LEF1, LEPROT, LYN, MACF1, MAP1A, MAPK7, MT4, NAP1L5, NFKBIA, NGB, NPTN, NRG4, NRGN, NUDT7, PCDH7, PCNA, PIPOX, PLA2G6, PRKN, PRM3, PTPA, RAPGEF2, RBFOX2, RPL22, RUVBL2, SAE1, SERP1, SGO1, SMAD3, SMC3, SNTA1, SOX10, SPPL3, STAT6, TLN2, TOMM7, TRPM4, TRPV6, TSPAN2, UVSSA, XPR1, ZFP42

Column: NIHMS1554664-supplement-Sup_DataSet_6.xlsx-GO_Astro_AD-Unnamed_89
Genes (79): A3GALT2, ACP1, ADO, AGRP, AKR1A1, ALDH2, ARL2BP, ASS1, BOD1, CACNB2, CATSPERG, CCND1, CEP55, CNPY4, COX8A, CTNNB1, CUL2, DBNL, DNAJB13, DYDC2, EP300, ESYT3, EVI5L, FOXJ1, FZD7, GGTLC1, GHRL, GLCE, IL18, IL36R, INKA1, KIFC3, LAMTOR2, MED30, MMP26, MYCN, NALCN, NFATC4, NIPSNAP2, NUBP1, PADI4, PARP10, PAXIP1, PDGFB, PER1, PIK3CD, PLA2G2D, PPP3CA, PPP6C, PRELP, PRKAA1, PRKCB, PRPSAP2, PTK2B, PTPN2, RAB13, RAC1, RAD17, RASA3, RBM25, RET, RHOU, ROBO1, SALL1, SLC35C1, SNRPG, SYNPO, TEX264, TNIP1, TOMM20L, TONSL, TRIM6, TRPM8, TSPYL6, TUBGCP2, TUBGCP6, VPS16, WT1, ZNF205

Column: NIHMS1554664-supplement-Sup_DataSet_6.xlsx-GO_Astro_AD-Unnamed_90
Genes (79): ACOT2, ADAM17, ADIPOQ, ADRA1A, AMFR, ANXA5, AP4M1, ARHGEF2, BCL10, CALM3, CD151, CD40, CDCA5, CDCA8, CERKL, CHGA, CNOT9, COX4I1, CTNNB1, CUL5, DAB2IP, DRC4, DYNLT1, EME1, FADS1, FCHO2, FGF14, FKBP1B, FOXK2, GAMT, GPER1, HCN2, HIKESHI, HMGCL, HMOX2, HPCA, IL6ST, INO80, IRS2, KALRN, KIF20B, KIT, KLHL32, LRWD1, MAD2L2, MADD, MAP1A, MIGA2, MME, NDST4, NDUFV2, NLRP7, PARP10, PGLYRP3, PHOSPHO1, PRCP, PREX1, PTPN7, SLC25A21, SLC35D3, SMAGP, SMNDC1, SMPD3, SNTG2, SPG7, SRSF10, STAT3, TBC1D14, TDG, TMEM9, TMIGD2, TOX3, TRDN, TRIM37, TSPYL5, TUBG1, VDR, VPS54, ZC3H7B

Column: NIHMS1554664-supplement-Sup_DataSet_6.xlsx-GO_Astro_AD-Unnamed_91
Genes (77): ABAT, ADAM10, ADAR, AKR1C2, AKR1C3, APOA1, ATM, AZIN2, BABAM2, CALM1, CALR, CATSPER2, CAV3, CD244, CD81, CDH2, CEMIP, CFL1, CLN3, CORO1A, CSTB, DLST, DOCK7, DTX1, DUSP11, DYNC1LI2, ECE1, EGFR, EXOC6, FCER1G, GLDC, GOLGA4, GRIN2C, H1-8, HACD4, IFNG, KIF1C, KRT1, LARS1, LIMD1, MAZ, MLC1, MYH9, MYO1F, NECTIN2, NF2, NKX3-1, NMD3, NPM1, NPPB, NT5C3B, PAPSS1, PIGG, PPP1R3C, PSMC3IP, PTGIS, PTK6, QTRT2, RAB8A, RBBP4, RNF103-CHMP3, RNF167, SERPINC1, SLC30A10, SLC34A1, SLC37A1, SLC8A3, STUB1, SYK, TENT4B, THY1, TLK2, TLR4, TMBIM6, TPCN1, TRARG1, WIPI2

Column: NIHMS1554664-supplement-Sup_DataSet_6.xlsx-GO_Astro_AD-Unnamed_92
Genes (78): ABLIM3, ACSBG2, ACSL1, ADNP2, AFMID, APOA2, ARRB2, BCL2, CACNA1I, CACNG2, CCL21, CD46, CDC25C, CDKN1B, CEMIP, CLSTN1, COX5A, CRX, CRYM, CTDSP1, CTNNB1, CUZD1, DICER1, DNA2, DRD1, DUSP8, EMX1, ESRRB, FOXO1, GNB2, GNB3, GNG3, GSN, HEXIM1, IP6K1, ITGAM, KERA, KIF14, KIF2C, LDLRAP1, LRP1, LRRK1, MARCHF1, MARCHF5, MTUS1, MYSM1, NFKBIZ, NPSR1, NRP2, NTRK1, OPA1, P4HB, PBK, PCDHGA3, PGAP3, PGLYRP2, PHB1, PPIA, PPP3CC, PRKAR1A, PSPC1, PTPN22, RARA, RGS5, SIK1, SIRT5, SLC30A4, SNW1, SPTBN4, SPTSSB, SPTY2D1, TERF1, TMX3, TNRC18, TOP2A, TSPAN1, USP8, ZNF639

Column: NIHMS1554664-supplement-Sup_DataSet_6.xlsx-GO_Astro_AD-Unnamed_93
Genes (79): ACOD1, AMDHD2, CA2, CATSPER4, CCN2, CDC16, CDKN1A, CDKN2C, CHMP4A, CHRNB2, CNN3, CNOT11, COQ6, CPNE7, CRY2, CSAD, CTDSPL, CYC1, CYP2U1, DNAJC13, EIF2AK3, EIF4A3, ELOVL2, EMC10, FCRL3, FFAR3, FIGNL1, G3BP1, GHRL, GJA1, HMGB1, HSPB8, HYKK, IGF2, KHDRBS1, KLF1, KPTN, LOXHD1, MAP2K6, MAP3K6, MAPT, MKI67, MTOR, MYB, NCAM1, NCF1, NCF4, PAM, PCDHB1, PFKFB2, PLK3, PPARG, PRKN, PRPS1L1, RASGEF1B, RIPK1, S100A8, SASH1, SERPINE2, SLC8A3, SOCS5, SPG7, SPTBN2, STAT3, STX4, STXBP5L, SYCP3, SYNE1, TCAF2, TOP1MT, TPCN2, TPI1, TRIM68, TRPA1, TSPYL5, UQCC3, USP30, VPS72, ZMYND8

Column: NIHMS1554664-supplement-Sup_DataSet_6.xlsx-GO_Astro_AD-Unnamed_94
Genes (78): ACSL3, AIDA, AKT1, ASRGL1, ATP13A2, BCL2L11, BRCA2, CALB1, CAMK2G, CCAR2, CCNA1, CCT8L2, CLN8, CLVS2, CPQ, CSF2RB, CXCL10, DGKQ, DICER1, DSG4, DSN1, ESD, ETV2, GLRX5, GPAM, H1-10, HNRNPA2B1, IDO2, IL1B, IRAG2, IRS2, ITGAV, ITGB1, ITGB1BP1, JPH1, KIF1A, KIF5B, KMT2D, MAP3K7, MAPK14, MAPK3, MTG2, MYO1D, MYOZ2, NHERF1, NKX2-1, NPM1, NRG1, OPA1, PCNA, PGF, PNRC1, PPARD, PRG3, PRKACB, PRKAR1B, PROK2, PTGER4, PYGO2, RAD21L1, RARA, RPAP2, RYR1, S1PR3, SDCBP, SERPINF2, SGMS1, SHANK1, SLC25A27, SLC35F6, SNCA, SPTBN2, STIM1, SYVN1, TEK, TNFSF13, TP53TG5, VPS37B

Column: NIHMS1554664-supplement-Sup_DataSet_6.xlsx-GO_Astro_AD-Unnamed_95
Genes (79): ABHD12, ABL2, ACADSB, APEX1, AXIN1, BCL2L1, BCL2L11, BMP5, C9orf72, CACNB3, CADM2, CARM1, CCR1, CCT6B, CHMP1B, CHST4, CSF1R, CTNNB1, DLX5, DONSON, DTX3L, EMP2, FZD5, GHR, GPAM, HOXA10, INCA1, JPH1, KCNA7, KCNE3, KIF2C, LACRT, LAMTOR3, LTBP2, MAP1S, MAPK8IP3, MYO10, NAP1L4, NCF1, NCKAP1L, NF2, NRN1, NTSR1, PANK3, PCDH7, PEMT, PFN4, PPP1CA, PRXL2B, PTK2B, PTPRJ, PURA, RACK1, RASA1, RBBP4, RGS20, ROMO1, RTL10, SAA1, SAXO1, SEMA3E, SFRP1, SGMS2, SHANK2, SLC2A7, SMU1, SOX4, SRSF1, TEX12, TEX15, TNRC18, TOMM70, TRPV1, UQCR10, USP3, VAMP1, VAMP8, ZFYVE28, ZNF277

Column: NIHMS1554664-supplement-Sup_DataSet_6.xlsx-GO_Astro_AD-Unnamed_96
Genes (76): ABLIM3, ADGRE5, ALDH6A1, ATP1A4, ATP5MC3, ATP5PO, AVP, BAIAP2, BECN1, BIN1, BRSK1, CBR1, CD27, CD40, CDK5R1, CENPP, CERS1, CXADR, DMTN, DUSP15, DYRK3, ELOVL7, EN1, F2RL2, FBXW7, FGG, GALR2, GPR84, H3C13, HIBCH, HMGCS1, HTR2B, HTT, IL12B, IL1B, IL20RB, INAVA, IQGAP1, JUP, KCTD6, LHB, MPC2, MTHFD1L, NCAPD3, NECTIN3, NF1, NFKBIA, NOCT, NUF2, OAZ1, PET100, PEX14, PM20D1, POSTN, PRL, PYCARD, RAB14, RACGAP1, SFMBT1, SLC2A10, SLC39A14, SMC5, SOX9, SPIRE1, SRSF6, SST, SYBU, SYMPK, TEK, TFEC, TIAM2, TRPV3, TSPAN4, TUBGCP2, TXNRD2, USP6NL

Column: NIHMS1554664-supplement-Sup_DataSet_6.xlsx-GO_Astro_AD-Unnamed_97
Genes (72): ACE, AKT2, ALOX15, APOBEC2, ATP8B2, BDH1, CALR3, CCAR2, CCND1, CD34, CDH4, CGB3, CHRNA4, CLIP1, DCP1B, DLGAP5, DMPK, DRAM1, DST, EBAG9, FBXO28, FFAR1, FGA, FLRT1, GMFB, GPER1, H2BC21, HMGCR, HOXA5, IGF1R, LRP1, LYN, MGST3, MRNIP, MTERF3, MYLK2, MYO1D, MYO5A, NDUFA12, NFATC4, NOC2L, OPA1, PAWR, PGLYRP4, PIWIL4, PLK3, PPP4C, PRLR, PRMT6, PTPN2, RHOF, RNF168, RNF17, RNF180, RRAGA, SEPTIN12, SLC17A5, SLC3A2, SPC25, SPHK1, TADA3, TAT, TIPE3, TLR4, TNFSF18, TRAP1, TRIP4, TSHB, UBIAD1, VPS51, ZNF593, ZNF675

Column: NIHMS1554664-supplement-Sup_DataSet_6.xlsx-GO_Astro_AD-Unnamed_98
Genes (74): ACOT11, ACOX1, AGO4, ANKLE2, ARFIP1, BBC3, BCL2L11, CALCOCO2, CARTPT, CDH5, CENPC, CHAC2, CHRNA7, CLIP3, COXFA4L2, CXCL6, DCSTAMP, DDO, DKKL1, EIF4E, F2RL1, FGB, GCM1, H1-10, HDAC11, IL4, IL6R, ITGB3, KAT5, KATNB1, KLF2, LETM1, LIAS, MACF1, MAP3K3, MARVELD3, METRNL, MICAL2, MYL9, NQO1, NRF1, P2RX4, PDZK1, PKLR, PLCG2, PLEC, PPP2R2B, PRKD1, PRPF19, PTK2B, PTPRB, PTPRF, PTPRO, RAD50, RIOK3, RIPK2, SAP30L, SDC4, SKA1, SLC27A2, SLC35B4, SNTA1, SPRED2, SYMPK, TNFRSF14, TRPM4, TRPV6, TSPYL1, TTLL9, USP6NL, VTI1A, WDR11, ZGPAT, ZNF385A

Column: NIHMS1554664-supplement-Sup_DataSet_6.xlsx-GO_Astro_AD-Unnamed_99
Genes (70): ADAM15, ALOX15, AMIGO1, ATP10D, AVPR1A, BCAT2, BICD1, BMP4, BOD1, CATSPERB, CCNE2, CCZ1, CD80, COX8C, DDN, DENND5B, DNAJB4, EIF4G2, EME1, ESPL1, EZH2, F11R, FGF1, FMNL1, GATA4, GBA1, GPR4, GRB2, GTPBP2, HACD1, HK1, HOGA1, IQGAP1, ITGA5, JTB, KIF3A, KLF5, MDM2, MED16, MTHFD2L, MYOG, NCOR1, NEIL2, NUP62, OXR1, PDCD10, PLN, PTPN12, PTPN14, RGS10, RPL23, RPL26, SAP30L, SERINC4, SLC26A1, SLC26A6, SMAD7, SMARCA4, SNRPB2, SNTA1, SPRED2, TGFB1, TIAL1, TICAM1, TLR2, TLR3, TSPYL4, UBR5, USP49, XRCC6

Column: NIHMS1554664-supplement-Sup_DataSet_6.xlsx-GO_Astro_AD-Unnamed_100
Genes (73): ACOD1, ADGRB1, AMER2, ANO1, AQP1, ATP1A3, ATP6V1G1, B3GAT3, BLM, CACNB3, CALM1, CCR2, CDCA5, CDH5, CDK5, CDKN1B, CENPP, CHID1, CHRNA9, CIB2, CLTA, COXFA4, CTSW, DPP10, ECD, ENOPH1, FGF21, GLRX5, HUS1, IER5, ITGA5, ITGAX, KDM1B, LYN, MAPKAPK2, MEOX2, MIF, MINK1, NFKBIB, NUP62, OXT, PEA15, PIGN, PINK1, POLL, POR, PRKN, PRMT1, PRODH2, PTPRD, PUM1, RALB, RBM42, RBP1, RNF6, SAP30, SCCPDH, SCD5, SGCG, SGPL1, SKA1, SLC5A5, STYXL1, TAL1, TGOLN2, TIGIT, TTN, TUBG1, UHMK1, VASP, WNT5A, ZNF365, ZNF366

Column: NIHMS1554664-supplement-Sup_DataSet_6.xlsx-GO_Astro_AD-Unnamed_101
Genes (71): ABRAXAS1, ADAD1, AHR, AKAP5, AKAP8, ARPP19, ATP2A2, B2M, BDNF, BGLAP, BRD7, BRIP1, CACNG7, CCIN, CCR3, CLDN1, DOLPP1, ENOPH1, FGFRL1, GATA4, GBX1, GRIN2D, GZMA, H3-5, HOOK1, HPGDS, HPN, IL23R, ING4, INO80, INS, LETM1, LRP1, LYN, MAP1B, MAPK3, MAPKAPK2, NAB1, NDN, NSMCE2, PAN3, PCDH9, PLCG2, PLG, PRKAA1, PRKAR2A, RAC2, RALB, RGS18, RMC1, RRAS, RYR3, SAXO1, SCAF1, SCAP, SCOC, SHARPIN, SLC25A16, SNCA, SYCP1, TAF7, TERF1, TMC6, TNFRSF11A, TNNC2, TOMM40L, TRADD, TXNRD3, UBASH3B, VEGFB, ZFYVE1

Column: NIHMS1554664-supplement-Sup_DataSet_6.xlsx-GO_Astro_AD-Unnamed_102
Genes (70): ADH5, APBB1, APOC2, APP, AXIN1, BDH2, BUB1B, CATSPER1, CCNE1, CDH5, CELF4, CENPW, CHEK1, COQ8B, CXCL10, DCP1B, DZIP1, E2F7, EDEM1, FCRL6, FGF5, FLRT1, FXN, GH1, GLI3, GSTM2, H2AX, HAMP, HK2, HOXA7, IGFBP7, IKBKB, IL20, LRIT3, LSM8, MAPK14, MAPKAPK3, MBNL1, MIEF2, NF2, NOD2, NPC1, PCDHB13, PER1, PI4K2A, PIK3R2, PIM1, PKP4, PLA2G5, PLCH1, PON3, PPP4R1, PRKD1, PRKDC, PSPH, RAB40B, RIPK3, SAG, SAP30L, SELENOS, SELP, SH3BP4, SLC12A4, SMC2, SNCA, STIM1, THOC7, TTBK1, WHAMM, ZFYVE19

Column: NIHMS1554664-supplement-Sup_DataSet_6.xlsx-GO_Astro_AD-Unnamed_103
Genes (68): A2M, AASDHPPT, ADGRE2, AKT1, APOE, ARIH2, ASAP2, ASPG, ASPH, ATP13A1, BHMT, BSCL2, CALR, CDHR4, CDYL2, CEACAM8, CENPC, CHRNA7, CSF1R, CXCL11, DDX4, DSN1, EEF2K, F2, GMNN, GPD2, H3C14, HAMP, HPGD, KCNN4, KNL1, LEF1, LHX2, LILRB2, LYN, MAPT, MEPCE, MIS18A, NEK4, NLRX1, NMNAT2, NOC2L, NPVF, PFKFB2, PISD, PLEKHF1, PLK1, PTPN12, PTPN22, PTPRN2, PURA, PXDN, REEP2, RPTOR, SLC2A8, SLITRK5, SMAD7, SNRPN, SP1, TGFA, TIAM1, TMIGD2, TP53INP1, TRPM2, TTPA, URI1, WNT1, ZC3H12A
